Paper: PMC9151754
Source: Rummagene, which extracts columns of genes from supplementary tables. Genes are given as human symbols even where the study used another organism, and not in the table's order.

Column: 41598_2022_Article_13159.nxml--Gene_symbol; 41598_2022_Article_13159.nxml--Hub_genes
Caption: infiltrations in HCC, we used TIMER2.0 to explore their relationship. As showed in Table **3**  Correlation analysis between candidate hub genes and immune cells in the TIMER2.0 databaseCORJUNIL10CD34MTORPTGS2PTPRCSELECSF1APOBMUC1
Genes (10): APOB CD34 CSF1 IL10 JUN MTOR MUC1 PTGS2 PTPRC SELE
